Paper: PMC5479446
Source: Rummagene, which extracts columns of genes from supplementary tables. Genes are given as human symbols even where the study used another organism, and not in the table's order.

Column: main.nxml--Gene
Caption: (DNAJC5) and CLN11 (GRN) genes encode, respectively, a cytosolic and extracellular proteins [2], [4] (**Table 1**)  Summary of the identified genes causing human NCL disease. In bold are the genes linked to ER stress discussed in this reviewPPT1Palmitoyl protein thioesterase1TPP1Tripeptidyl peptidase1CLN3DNAJC5CLN5CLN6MFSD8Major facilitator superfamily domain-containing protein-8CLN8CTSDCathepsin DGRNProgranulin and granulinsATP13A2CTSFCathepsin FKCTD7
Genes (13): ATP13A2 CLN3 CLN5 CLN6 CLN8 CTSD CTSF DNAJC5 GRN KCTD7 MFSD8 PPT1 TPP1

Column: main.nxml--Protein
Genes (11): ATP13A2 CLN3 CLN5 CLN6 CLN8 CTSD CTSF DNAJC5 KCTD7 MFSD8 TPP1
